Paper: PMC11353738
Source: Rummagene, which extracts columns of genes from supplementary tables. Genes are given as human symbols even where the study used another organism, and not in the table's order.

Column: genes-15-01015.nxml-Table_2-Gene
Genes (9): RIT1, PTPN11, SHOC2, RAF1, NRAS, HRAS, BRAF, KRAS, SOS1
